Paper: PMC5933404
Gene lists read by software from the paper's tables and supplementary files (Rummagene). Names were converted to human gene symbols, whatever the organism studied; row order is not kept.

Column: a-74-00170.nxml--Atom
Caption: and the corresponding BCP position are reported, with the topological properties, in Table 2 **▸**  Properties of critical points (CPs) for covalent bondsBond lengths and distances of CPs to the two bonded atoms are given. The electron density, Laplacian value and ellipticity at CP positions are also reported. The SSD uncertainties are given in parentheses. Some remarkable values are indicated in bold. For the X—Y bonds (non-H atoms), the e.s.d.’s obtained by standard propagation error are also reported in bracketsXC4C3C5C2C1C7C8C9C10B1C6C11O1O2
Genes (8): C12orf57, C2, C3, C4A, C5, C6, C7, C9
